Paper: PMC6238973
Gene lists read by software from the paper's tables and supplementary files (Rummagene). Names were converted to human gene symbols, whatever the organism studied; row order is not kept.

Column: oncotarget-09-35559-s005.xls-Supplementary_Tabe_6-Supplementary_Table_6_Predicted_or_validated_miRNA_binding_sites_of_candidate_house-keeping_genes
Caption: house-keeping genes and identified binding sites with the corresponding prediction tool is presented in **Supplementary Table 6**
Genes (7): HMBS, ACTB, UBC, TBP, RPL19, HPRT1, GAPDH

Column: oncotarget-09-35559-s004.xls-Supplementary_Tabe_5-Supplementary_Table_5_Used_gene-specific_primer_pairs_for_qPCR_experiments
Caption: Mastermix (Applied Biosystems, Foster City, CA, USA). The used qPCR primers are listed in **Supplementary Table 5**
Genes (25): FGF2, RPL19, ETS1, NCAM1, HMBS, SPARC, TGFB1, GAPDH, ITGB1, TBP, UBC, TIMP2, LOXL2, FBN1, FN1, KDR, FSCN1, PLOD1, PXDN, ITGAV, SERPINH1, LAMC1, DST, HPRT1, MMP2

Column: oncotarget-09-35559.nxml--Gene_symbol
Caption: Our analysis identified **1**  Refined list of predicted candidate pairs of miRNAs and their target genes potentially involved in ECM remodelingFGF2ITGAVLOXL2ITGB1PLOD1PXDNSPARCDSTFBN1FN1KDRMMP2TGFB1ETS1SERPINH1TIMP2NCAM1FBLN5FSCN1LAMC1
Genes (20): LOXL2, NCAM1, PLOD1, ETS1, LAMC1, SPARC, MMP2, DST, TIMP2, PXDN, FBLN5, ITGAV, ITGB1, SERPINH1, TGFB1, KDR, FBN1, FN1, FSCN1, FGF2

Column: oncotarget-09-35559-s009.docx-0-Gene; oncotarget-09-35559-s009.docx-2-Gene; oncotarget-09-35559-s009.docx-4-Gene
Caption: of Nishida et al. [21] to be up-regulated in tumor-associated fibroblasts or stroma cells (**Supplementary Table 10A-10C**)
Genes (43): COL15A1, MKX, SNCA, FBLN2, COL10A1, NRXN1, MMP16, COL5A1, PHLDB2, FN1, SPOCK2, FOXF2, ETS1, KDR, LAMC1, CTSD, COL4A2, ADAM17, FGF2, COL5A2, COL4A1, MMP2, COL8A1, ADAMTS5, FBN1, CRISPLD2, CSGALNACT1, MYH11, LCP1, MMP9, ACTN1, ATP7A, LAMA4, COL1A2, COL3A1, LAMB1, COL1A1, FBLN5, COL12A1, FOXC1, COL23A1, ABL2, NID1

Column: oncotarget-09-35559-s009.docx-1-CCDC80; oncotarget-09-35559-s009.docx-3-CCDC80; oncotarget-09-35559-s009.docx-5-CCDC80
Caption: of Nishida et al. [21] to be up-regulated in tumor-associated fibroblasts or stroma cells (**Supplementary Table 10A-10C**)
Genes (47): LOXL1, MFAP5, CLASP1, PDGFB, TLL1, PXDN, THBS1, JAM2, DST, BMP1, APP, TGFB1, SERPINH1, SDC3, PLOD2, CRTAP, TGFBR1, TGFB3, MFAP3, ICAM1, ITGB2, ENG, LOX, RECK, A2M, ITGB3, MATN3, VCAM1, PLOD1, TIMP2, PDGFA, ITGAV, APLP2, NCAM1, CCN2, LOXL2, SDC2, DMD, EFEMP2, ITGB1, FSCN1, SPARC, ILK, ITGAX, CCN1, PLEC, ITGA4

Column: oncotarget-09-35559-s011.docx-0-Gene_symbol
Caption: Surprisingly, miR-192 had a positive effect on the expression of MMP2 (Figure 4A and **Supplementary Table 12A**)
Genes (12): FN1, DST, LOXL2, FGF2, SPARC, PLOD1, KDR, TGFB1, MMP2, PXDN, ITGAV, ITGB1

Column: oncotarget-09-35559-s011.docx-1-Gene_symbol
Caption: Surprisingly, miR-192 had a positive effect on the expression of MMP2 (Figure 4A and **Supplementary Table 12A**)
Genes (13): MMP2, FSCN1, ITGB1, ITGAV, LAMC1, TIMP2, PXDN, FGF2, FN1, DST, TGFB1, FBN1, ETS1

Column: oncotarget-09-35559-s011.docx-2-Gene_symbol
Caption: Surprisingly, miR-192 had a positive effect on the expression of MMP2 (Figure 4A and **Supplementary Table 12A**)
Genes (13): DST, ITGB1, TIMP2, ITGAV, ETS1, PLOD1, KDR, FN1, FBLN5, SPARC, NCAM1, SERPINH1, FGF2

Column: oncotarget-09-35559-s008.docx-0-ECM_component_1
Caption: genes and extracellular matrix disassembly (5 miRNAs, including miR-17, associated with 19 target genes). **Supplementary Table 9**
Genes (9): COL15A1, COL1A2, COL12A1, COL1A1, COL23A1, COL4A1, LAMC1, COL3A1, COL10A1

Column: oncotarget-09-35559-s008.docx-0-ECM_component_4
Caption: genes and extracellular matrix disassembly (5 miRNAs, including miR-17, associated with 19 target genes). **Supplementary Table 9**
Genes (6): FN1, SPOCK2, NID1, FBN1, FBLN2, FBLN5

Column: oncotarget-09-35559-s008.docx-0-ECM_component_7
Caption: genes and extracellular matrix disassembly (5 miRNAs, including miR-17, associated with 19 target genes). **Supplementary Table 9**
Genes (7): COL4A2, LAMB1, LAMC1, COL8A1, COL5A1, COL5A2, LAMA4

Column: oncotarget-09-35559-s008.docx-2-c_ECM_synthesis_integrity_maintenance_1
Caption: genes and extracellular matrix disassembly (5 miRNAs, including miR-17, associated with 19 target genes). **Supplementary Table 9**
Genes (6): LOX, CCDC80, LOXL1, LOXL2, EFEMP2, P3H1

Column: oncotarget-09-35559-s008.docx-2-c_ECM_synthesis_integrity_maintenance_4
Caption: genes and extracellular matrix disassembly (5 miRNAs, including miR-17, associated with 19 target genes). **Supplementary Table 9**
Genes (8): SPARC, BMP1, TIMP2, A2M, CRTAP, RECK, CCN2, SERPINH1

Column: oncotarget-09-35559-s008.docx-2-c_ECM_synthesis_integrity_maintenance_7
Caption: genes and extracellular matrix disassembly (5 miRNAs, including miR-17, associated with 19 target genes). **Supplementary Table 9**
Genes (7): EFEMP2, CCN2, RECK, PLOD2, PLOD1, TLL1, MATN3
